Paper: PMC4573548
Gene lists read by software from the paper's tables and supplementary files (Rummagene). Names were converted to human gene symbols, whatever the organism studied; row order is not kept.

Column: v1.xml-Table_1-Gene_name
Genes (6): BDNF, DBH, DRD3, HTR2A, MAOA, SLC6A4
